Paper: PMC11657531
Gene lists read by software from the paper's tables and supplementary files (Rummagene). Names were converted to human gene symbols, whatever the organism studied; row order is not kept.

Column: 12974_2024_3306_MOESM1_ESM.pdf-0-Unnamed_0; 12974_2024_3306_MOESM1_ESM.pdf-3-Supplemental_Table_S5_-_Luminex_Data_ANOVA_Table_for_ADRB2_conditional_KO_-_female_data; 12974_2024_3306_MOESM1_ESM.pdf-5-Supplemental_Table_S7_-_Luminex_Data_ANOVA_Table_for_ADRB1_conditional_KO_-_female_data
Genes (27): BTC CSF1 CSF2 CSF3 IFNG IL10 IL13 IL18 IL19 IL1A IL1B IL2 IL22 IL27 IL2RA IL3 IL31 IL33 IL4 IL5 IL6 IL7 IL7R IL9 TNF TNFSF13B VEGFA
